Paper: PMC2914625
Source: Rummagene, which extracts columns of genes from supplementary tables. Genes are given as human symbols even where the study used another organism, and not in the table's order.

Column: v1.xml-TABLE_I-Gene_Symbol
Genes (11): AGXT, ATG4B, BOK, CAPN10, D2HGDH, GPC1, GPR35, HDLBP, ING5, KIF1A, PASK
